Source: Rummagene, which extracts columns of genes from supplementary tables. Genes are given as human symbols even where the study used another organism, and not in the table's order.

Genes (17): CAMK1, CERS3, DRD5, F11R, FAIM2, GLTPD2, GRAMD1A, HS6ST1, KLHL14, MMAA, NKX1-1, PHACTR2, RGL2, SLC25A46, SPECC1, SYNGAP1, WNT7B
Column: 13148_2017_Article_389.nxml--Gene; 13148_2017_389_MOESM4_ESM.xls-Supplementary_File_2-GeneName
Caption: CTRs. We found 27 DMRs with a non-adjusted P value < 0.001 (Additional file **3**)  List of the 27 DMRsKLHL14FAIM2SYNGAP1SLC25A46WNT7BHOXB2; HOXB-AS1ANKRD16; FBXO18CAMK1HS6ST1LARP6; LRRC49CERS3PHACTR2LOC100289495; SFT2D1MMAASPECC1DXO; STK19TTC23; LRRC28GDF1; CERS1LOC388849NDUFA13; TSSK6F11RRGL2RAD21-AS1; RAD21; MIR3610GRAMD1AGLTPD2DRD5NKX1-1

Paper: PMC5577832
